Paper: PMC8341810
Gene lists read by software from the paper's tables and supplementary files (Rummagene). Names were converted to human gene symbols, whatever the organism studied; row order is not kept.

Column: Data_Sheet_1.docx-1-CHO_Protein
Caption: and AIMP1 and plasma membrane proteins (ATP7A, BSG, CD44, CDH2, GJC1, HTR1B, and LAMP1). **Supplementary Table 2**  Click here for additional data file
Genes (9): BSG, GJC1, CDH2, CD44, LAMP1, SDC1, AIMP1, ATP7A, B2M
